Paper: PMC12426288
Source: Rummagene, which extracts columns of genes from supplementary tables. Genes are given as human symbols even where the study used another organism, and not in the table's order.

Column: fcell-13-1630708.nxml-TABLE_2-Gene_Names; DataSheet2.csv--mRNA
Genes (5): NAMPT, CEBPD, GDF15, CUEDC2, ATF3

Column: DataSheet4.csv--Unnamed_1
Genes (80): HMGCR, BHLHE41, NRP1, STAT3, ACTN1, NDRG1, ITGB2, MFGE8, ANXA5, INSR, C3AR1, MFN1, SEC61B, FN1, IL1B, PTEN, FIS1, PFKP, CXCR2, JAG1, BUB3, SERBP1, ATM, TUBB, LGALS9, CTNNB1, CEBPD, HIF1A, SLC7A5, PPP1CB, JUN, JAK1, ARPC2, CD44, PTTG1, CDC20, TLR7, CSF1R, GDF15, S100A4, RRM2, CD28, CD36, CCR2, FGF9, CAPZA2, NR4A2, YWHAB, CUEDC2, ARPC1B, ATF3, ACTR3, GSK3B, DNMT1, PRDX2, NAMPT, NEDD4, KPNA2, RPS24, EGR1, RPL35, IFI16, YWHAH, FHL2, IL33, PRKDC, ANGPTL4, ADAM10, ACTR2, PDK4, CAV1, EGF, CORO1C, UBE2C, TP53, PFKFB3, RB1, DDR2, DYNC1H1, CCNB1

Column: DataSheet6.csv--MCC
Genes (80): STAT3, NEDD4, ANGPTL4, DNMT1, DYNC1H1, C3AR1, CD36, RPL35, INSR, YWHAB, LGALS9, CEBPD, ADAM10, SLC7A5, PDK4, IL33, JUN, ATF3, CDC20, ACTN1, JAG1, PTTG1, PFKFB3, CAPZA2, UBE2C, EGR1, IFI16, GSK3B, CTNNB1, YWHAH, PTEN, ACTR2, ARPC1B, NDRG1, TUBB, CXCR2, ANXA5, CAV1, IL1B, PRDX2, ITGB2, RPS24, CORO1C, KPNA2, PFKP, MFN1, PRKDC, EGF, TLR7, JAK1, TP53, HMGCR, ARPC2, MFGE8, HIF1A, NR4A2, NRP1, BUB3, SERBP1, RB1, FHL2, DDR2, CCR2, FN1, CSF1R, CCNB1, CD28, NAMPT, CD44, RRM2, BHLHE41, ATM, PPP1CB, ACTR3, CUEDC2, SIRT4, FGF9, ACSL4, S100A4, GDF15

Column: DataSheet6.csv--Degree
Genes (80): ANGPTL4, NDRG1, PFKP, FHL2, EIF5A, RB1, S100A4, ATF3, EGF, ANXA5, KPNA2, SLC7A5, CUEDC2, C3AR1, RPL35, JUN, TP53, CD44, STAT3, FGF9, IL1B, NEDD4, DNMT1, ACTR2, CCNB1, DYNC1H1, HMGCR, FN1, BHLHE41, CCR2, ADAM10, CD36, NAMPT, PDK4, ACTN1, CEBPD, LGALS9, MFN1, UBE2C, SERBP1, CORO1C, GDF15, IL33, CDC20, JAK1, CTNNB1, TLR7, HIF1A, FIS1, CSF1R, DDR2, CAPZA2, CXCR2, PTTG1, EGR1, PFKFB3, ACTR3, CD28, BUB3, RRM2, ACSL4, RPS24, ARPC1B, IFI16, ARPC2, NRP1, YWHAH, JAG1, PRKDC, PRDX2, ITGB2, YWHAB, PPP1CB, GSK3B, CAV1, ATM, MFGE8, INSR, PTEN, TUBB

Column: DataSheet8.csv--Gene
Genes (6): CUEDC2, NAMPT, CXCR2, CEBPD, GDF15, ATF3

Column: DataSheet5.csv--Unnamed_1
Genes (80): JAK1, ACTR3, CUEDC2, KPNA2, RPL35, HMGCR, CTNNB1, NRP1, GDF15, CD28, LIMA1, STAT3, DNMT1, PTTG1, CXCR2, TP53, ADAM10, DYNC1H1, ACTN1, TUBB, PDK4, CCNB1, CORO1C, IL1B, MFGE8, CSF1R, CD44, BHLHE41, FN1, ACSL4, NEDD4, PRKDC, RPS24, PPP1CB, CAV1, UBE2C, ANGPTL4, PFKP, RB1, ANXA5, S100A4, FGF9, JAG1, ARPC1B, LGALS9, CEBPD, YWHAB, ARPC2, MFN1, CD36, EGF, GSK3B, PFKFB3, YWHAH, EGR1, IL33, INSR, C3AR1, SIRT4, ATF3, BUB3, DDR2, NAMPT, NR4A2, HIF1A, NDRG1, CDC20, ACTR2, PRDX2, JUN, RRM2, ITGB2, IFI16, FHL2, CAPZA2, CCR2, SERBP1, TLR7, PTEN, ATM

Column: DataSheet1.csv--gene_metabolic_reprogramming
Genes (1468): EGF, GBE1, COPS3, PSMA4, CENPA, DNM1L, ADGRE5, PLAC8, CXCL8, DDX42, CCNB1, AKT2, RPL19, MANF, SFTPC, ATP6V1E1, SQSTM1, PGAM1, ENO1, TRIM21, GPS1, SF3B1, TRIM35, BCAT2, DHX15, CBX3, CAVIN1, HADHB, CNBP, DLK2, RBM10, METTL1, CMSS1, G6PD, DSG2, DYRK1A, TCEA1, EIF1, TOMM22, SFN, HOXB4, SRRM2, RTCA, SPOP, GATA3, SRA1, PNPLA2, RPL18, GTF2F1, PGRMC1, TP53, ALDOA, RYBP, MYC, UBAP2, PTBP1, PPP1CA, RCC2, LRP6, MYCN, PSAT1, MBOAT7, EIF4B, PSMD6, SNRPB, PCBP1, SLC25A5, PRPF19, PUM1, EPAS1, POLDIP2, ARF5, PNO1, ME1, RBFOX2, SLC7A5, GSK3B, SNRPE, H2BC8, CSTA, XBP1, MCM2, PGAM5, PRSS50, SF3B2, DGKA, SLC5A12, CLK4, PPIL3, SSBP1, UQCRFS1, DNAJB6, MATR3, MRPL23, PAWR, EZR, RPS28, MAF, SLC1A5, GLI1, PNPLA3, STEEP1, STING1, ALDOB, DDX41, TKT, HPCAL1, TAOK1, HMGCS2, BHLHE41, MAP3K7, FHL1, VCP, PRMT1, DDX20, SLC35F2, PSMA1, DYNC2H1, CDC20, EGFR, HMGCR, H4C1, DNAJA1, GTPBP3, ITGB2, RPS11, IRS2, HSPH1, ASPA, CFL1, SLC38A2, PKM, CSF1R, RPL15, NTRK1, PRDX6, UBAC1, RTN4, TRPM6, SMO, ZMAT2, ERH, STON2, CAPZA2, FAM76B, TERT, SERBP1, SIRT5, AK6, EZH2, RRAGC, CA9, ARPC2, FAM32A, PEG10, AMPD3, PHLPP2, JAK1, ZNF232, MCU, SV2B, PDCD1, H2AZ1, RCN2, CDK2, ESRRA, ABCA1, UBC, STAT1, MAPK14, GDF11, UBE2D3, PSMB2, XRCC5, PGD, DDX24, APOA1, BPNT2, PNN, FBP1, ACO2, CDK12, MRPS9, CKMT1B, PFKFB3, BOD1L1, GCK, GNG12, APP, KDM5C, MACROH2A1, HPSE, UBR5, EPRS1, MESD, EGR1, PYCR2, LRPPRC, GRWD1, TRAF6, RRBP1, SUPT16H, MCTS1, KRAS, DYNC1LI1, RPL9, ACLY, FBXO11, RPS26, GOT1, DDOST, AXIN1, METTL14, AMOTL1, ATG4B, ZEB1, CSNK1A1, SAFB2, ASB6, MARCHF5, IMPDH1, MMP8, YTHDC2, LAMP2, ACP1, PIK3R1, TBL2, NDRG1, SRC, AKR1B1, MYBL2, TUBA1B, ZYX, E2F2, ZBTB7A, GPX8, FAM120A, RPL36, BNIP3L, LMNA, UQCR11, TGM2, ACSL3, RPA1, HDAC8, BZW1, ARRB1, SLC48A1, DNAJC9, AR, KIF15, FGF9, IL4R, RBM15, KMT2D, MRPL34, SLC16A4, YWHAE, TMA7, SELENOI, THOC3, CORO1C, STK35, RAN, UBTF, POU1F1, CYTL1, PABPN1, MAP7D3, HDAC1, GYS1, UBAP2L, MTREX, NR1D2, SLC2A1, NOTCH1, NEDD4L, COX15, TBK1, CDK6, COPA, NOX4, ALDOC, EIF2S3, RBIS, SEC63, KRT14, H2AC4, CCDC85C, SLC7A11, TMPO, PFKP, KEAP1, DDR2, FGF2, SLC9A3, UBE2O, KCNA3, TFE3, EMSY, EIF2AK3, USP36, ZC3HAV1, PPARG, PPIL2, FUBP1, GFPT2, SELENOF, SYVN1, C19orf53, CYC1, TP63, RANGAP1, P2RY2, AK4, ABCF2, SREK1IP1, CS, RHCE, AIFM1, MAGED1, MEFV, UGDH, EP300, ASPNAT, GTPBP4, PIK3C3, PKLR, RPS15A, CHTOP, LDHA, IRS4, ATP5PD, PSMA5, SRSF5, PDHB, GAR1, MARK4, SART1, FOXK1, SACK1A, RPL27A, ATP5F1C, GPT2, SNAP23, ZCCHC17, EIF2S1, SQLE, PIP, OTUB2, ESCO2, WDR77, FGFR1, NAP1L1, GADD45GIP1, H1-10, PSMC6, RPN1, CUX1, SLC25A20, S1PR1, YME1L1, HNF4A, RPS27L, POU4F3, SBDS, NPM1, BRD7, H1-2, RFC2, CXCR2, U2AF2, NCOA1, PARP1, BUD23, CPT2, PSAP, NOSIP, UBXN7, UQCRB, NOP58, ZFAND2A, LUC7L, IL6, SERPINB3, LDHB, NAA10, NSD3, SLC5A8, NAP1L4, HADHA, VPS35, LCK, ANKRD17, NDUFA13, NAMPT, CSF2, FARSB, TMEM33, SLU7, NDUFA5, IPO4, ZNF207, SIRT4, TUBB4B, UQCRC2, GEMIN4, IGF2BP1, TFEB, COPS6, TNFSF13B, PJA2, GDNF, SHMT2, PKD2, RNF123, RRM2, NCOA3, CEMIP, ACTR2, RPS20, ALDH1A1, EIF3L, CUL3, AGPAT4, FABP4, USP28, RELA, SPTLC1, ATP6AP1, DHRS2, CIB1, APIP, MRPL44, HACD3, NDUFB10, PCK2, NDUFV1, SLC38A5, SHMT1, NCOA2, PATJ, STK11, NF2, C3AR1, P4HA1, ABCF1, SUCLG2, RPL14, ADHFE1, GEMIN2, OTUB1, BRAT1, MRPL37, ADSS2, HMGA1, NOP16, H1-4, FER, NEK9, TWF1, CCL20, DLST, ARL6IP4, ATP5PO, PLS3, APC, RUBCNL, CD300LF, TXNIP, LONP1, RPLP0, UPF1, USP25, UBE2L3, SLC16A3, METTL16, DRD3, RRP1, PIN1, CAPZB, WDR76, MLXIP, RBFA, LPAR1, CD28, KDM6A, IGFBP7, AXIN2, CAPRIN1, NUMB, MIDN, TMOD3, PPP1CC, FOXQ1, YWHAH, ANGPTL4, DDR1, ZBTB10, ABCB1, KLK10, DDX3X, DDX1, RPL35, PDK4, PPP2R2D, ODC1, SIRT1, PRRX1, CD38, SREBF2, CRIPT, MARK2, SLC25A1, ITGB4, HMGN2, RPS4Y1, IL38, ILF3, CEBPD, MUC16, FHL2, CDK1, PSMD10, DAXX, SSRP1, PRKCZ, SPHK1, RPS27, BAG5, ERN1, KPNA1, SLC25A13, NFATC1, CKMT1A, SFPQ, KDM8, ACSL4, ATM, RRP7A, AMOT, NSD2, LETM1, TIGIT, GRIN2A, PDK2, NR1H4, BECN1, SYF2, MDK, PDK1, AGO1, OPA1, SEC24D, FA2H, ATP5ME, ACIN1, SLC29A1, TUBB, NDUFS1, P2RX7, MYCBP, CSTF1, SCP2, APOE, SDHB, KCNJ2, EIF3I, ACACA, IL37, MRPS14, HNRNPA1, LUC7L2, KLF8, GNL3L, CUL5, MAPK1, NR1H3, ETFA, ACTL6A, RPL7A, TRIP6, FBXO32, ALK, NSDHL, LAMTOR5, PLD1, CIAPIN1, NAF1, TRAP1, MGST3, ATP6V1H, IPO5, FAM120C, MPG, CD46, HDAC2, EHMT2, GRIN1, SEMA7A, PSMC4, SAP30BP, RPLP2, CREBBP, NUMA1, IARS1, SMNDC1, PRKCI, MXI1, MYBBP1A, FHL3, RPL17, FOXK2, TRAF3, DYNC1H1, SNRNP200, TCEA2, LPIN1, NEUROD1, INO80E, EMD, SLC27A2, UACA, FOXO3, AP3B1, PIP4K2C, DDX3Y, WNT4, GNB1, PIK3R2, ADAM10, ABCC1, BMI1, SIRT6, PTGES, OGDHL, CPT1A, STRAP, PPP1CB, IMMT, COQ9, BSG, CBFB, CSNK2A2, PRPSAP1, TEAD3, TET2, SLC16A7, H2BC3, NDUFS5, HK1, THBS1, NELFE, BOLA3, H2AZ2, PGM1, GART, ATP5MK, PRKAA1, ME3, SPINK1, DBN1, EIF2S3B, YWHAB, TSLIG3A, MAP9, RAB8A, TSC2, TFAM, TRIM32, PSMD2, SARNP, ATP5PB, RAB11B, VDAC1, DHX40, PPP1R12A, NHERF2, NFKB1, PTPN14, PDIA6, SIRT2, AMOTL2, MTMR14, THOC2, ARL5B, TARS1, NOB1, SHH, SET, COX11, KHDRBS1, ESRRG, TUBB8, RAB14, USP5, SHC1, PTDSS1, G6PC1, LBR, SRSF6, NCBP2, DUSP11, UBE2C, NEDD4, PRPF31, DDX17, RPS2, NASP, ULK1, TRIM59, CENPM, HSPA8, MTO1, GPT, TKTL1, SEPTIN9, DLG1, SNRPN, ATP5MF, HIF1A, HADH, FGG, FADD, ACAT2, GNPNAT1, THRAP3, RPS17, KIF2C, WEE1, SLC25A3, VIRMA, COXFA4L2, GLO1, MARK1, IMPDH2, C8orf33, AUP1, EPB41L2, MRPL12, HK3, PA2G4, RPL27, GNB2, UCP2, NDUFS2, SELENBP1, GLUD1, ACADSB, SAP18, SLC9A1, LDLR, KDM4C, PCLAF, ULK2, PFKM, EIF5A, CDA, SNAI1, ARGLU1, TMEM54, EIF5A2, PELO, WWTR1, ATP5F1E, RPS6, MPRIP, CD276, HHIP, PRPF38A, PPIG, SIK2, TOMM20, SLC38A3, ARPC1B, PUF60, CCT5, SDHA, NCOR1, ALKBH5, STMN1, CPT1C, GLS, UBB, SETD1A, VEGFA, NDUFS3, IFNG, MRPS23, ITGB1, ECHS1, ZFR, TRIM28, SPINDOC, GYS2, ATG7, AURKB, RPL6, PDGFRB, RBM8A, SLC3A2, SPNS2, NACA, PSMB4, WDR1, KSR2, ALKBH3, MUC1, RPL36AL, PPP2R5D, U2SURP, USP15, PML, HNRNPM, IKBKE, ATAD3A, HK2, EIF4A3, PTP4A3, OXCT1, TLR3, UBE2D2, PTP4A2, IAPP, PRMT5, AURKA, PTPN2, AKT1S1, APOB, TRIM15, FLCN, ARID1A, PRKN, CPS1, OGDH, RPE, WTAP, RPS14, RACK1, ETS1, RPS24, RIOK1, SHPK, FUT7, HMGCL, ATF4, RHEB, DDX5, NRF1, TNFAIP3, BRCA1, AHR, HSPA4L, SOAT1, PTP4A1, GNAS, DDB1, PPRC1, UCHL3, ACAA2, PHGDH, PSPC1, RPL21, MAP4, IKBKB, HSPB1, NDUFS7, WDR83, RPL11, ZFP91, SNX10, TRIB2, SNW1, PLIN4, ILF2, KRR1, ALOX12, RAI14, YY1, ATP5IF1, SNAI2, METTL5, HSPA6, IDH2, USP10, MKNK2, MPC1, SLC1A1, PALS1, BAP1, ELAVL2, MYO1B, ITGB3, SDHC, TUG1, AHNAK, VHL, TP73, SF3B6, RARRES1, FBXW7, UAP1, MT-CO2, IL15, TRAF2, MUL1, XRCC6, FARSA, IDH1, LPAR3, RPL13, GPX4, RUVBL1, ALDH6A1, SELENOW, SLC27A1, SLC2A4, H1-5, TINF2, TEAD4, GGH, GDF15, DSP, H2AX, EDIL3, SLC43A1, HNRNPR, S100A7, MTHFD2, NRBF2, PRMT3, GAPDH, USP29, BRD4, NHP2, IFI16, SIRT3, PRLR, RTRAF, PIK3CA, MCM5, CSNK2A1, DPF2, FLI1, RPS19, LEP, ATP5F1D, KDR, DEPTOR, JUP, HILPDA, RFC3, NR4A2, KRT2, INSIG1, E2F1, RPL13A, MBTPS1, BCKDHA, NAT10, INSR, LCN1, PDHA1, RPA2, GCH1, TM6SF2, PGM3, IL10, ACSL1, H2BC21, PTEN, HCAR1, TAF15, LATS2, USP33, RRP1B, KDM4B, SMYD2, DNAJC10, RPL31, STAT3, RCC1L, FZR1, ATP6V1B2, DIO3, SLIT2, MKRN1, IGF1, SLC5A6, BUB3, ROBO1, PSMA3, CTNND2, IDH3A, LIN7C, MSLN, CYCS, MYO1C, PRKAG1, CAD, AKR1B10, PINK1, SLIRP, EAF2, CCND1, TGFB1, KIF23, RPL5, RBM39, MPDZ, CEBPB, CWF19L2, DDX54, IGF2, OCIAD2, SLC38A1, MFGE8, ACTN1, TLR4, DLAT, LGALS9, TSR1, KLF2, TP53BP2, LACTB, NFS1, PPP2R1A, COL17A1, UGT2B28, RPS29, PSMB1, PRKCA, RPS27A, INS, NKRF, YTHDF3, KLC4, SCD, OLR1, KDM1A, USP7, CHD4, ELAVL1, DYRK3, FABP5, ARAF, SLX9, NR1H2, THOC1, RAB6B, MAPK7, PAICS, ZNF24, AGAP3, NDUFA6, PRKDC, DYRK1B, CD86, MDH1, HSPA5, TET3, TK1, RB1, PHB2, TBC1D8, MOB2, NFE2L2, GPX2, ESR1, S100A4, PSMC5, HELLS, SOD2, FOXO1, MPC2, JUN, DNAJC2, MTOR, PITPNC1, C10orf90, CRAT, SRP14, PIM2, PFKL, CAP1, EEF1G, EIF3G, PRKCD, IGF2BP3, SI, JPT2, FBLL1, MTAP, RPS6KB1, CSF1, HRAS, CHEK2, DLD, ERBB4, SIAH2, FYTTD1, FGFR3, ROMO1, WNT5A, CXCL5, C1QBP, COX16, MUTYH, CTNNB1, BRMS1, RSL1D1, GNL3, MIMS2, PTPN13, FH, RPL24, MTHFD1L, SNX27, EIF4A1, MCRIP2, PRPF8, CNN2, ENPP1, PRKAA2, ABHD5, RPL10, PFKFB2, MRPL50, TEAD1, SFXN2, RAB7A, PPAT, TNRC6A, H2BC11, PIP5K1A, UGP2, IL1RN, PSIP1, PSMC2, NFX1, MIEF2, AGPAT2, SARS1, PELI1, SF3B3, ECI1, ATP5F1B, FABP1, TXNDC5, COX4I1, FRK, JAG1, MEN1, PSMB5, MRPL15, IL4I1, SMARCA4, RBX1, GOT2, RPS8, SLC16A1, MGLL, TGFB2, CCT2, FBL, RPSA, NF1, IRAK2, NAGS, TOP1, RBPJ, HEY1, CPSF7, MITF, FEN1, VDAC2, LAT, SUN2, RSRC2, ADAM17, ZBTB18, UBE2E3, MRPS11, DNA2, MYH10, GLDC, DNMT1, SMN1, PSME3, TLR2, NDUFAF7, BRAF, AJUBA, PPP2R2A, IL33, ADGRB1, RIPK3, ATRX, PAX2, HNRNPDL, ATAD3B, NDUFA9, SF3A3, CHCHD1, CARM1, TRIR, ACSS3, HKDC1, ALDH1A3, IL22, CISD3, FASN, VIM, RICTOR, FTO, SYNCRIP, SURF4, HSD17B12, PPP6C, PVR, CTBP1, AK9, ALDH1B1, PSPH, C11orf58, USP50, PRDX2, GUCY2C, MECOM, ESS2, HABP4, SNRNP70, RBBP7, RAB10, USP21, EIF2S2, SPAG17, IPO8, UBA52, LATS1, MLX, PXK, GNAI3, STAT2, SRRM1, EGLN1, CAMSAP3, NLRP3, TECR, TALDO1, CDKN2A, TIGAR, CYFIP1, ESM1, HNRNPH1, SIX4, MCM6, EIF4E, WWC3, FAIM, LGALS1, DNAJC8, TUBA1C, TUBB2A, TRMT112, PDIA3, CAV1, BCAT1, CYLD, DNMT3A, CD44, IFT88, EEF1A1, ACOT12, YWHAG, INSL5, YAP1, CEP55, RPL10A, MYO1D, ACTG1, YWHAZ, USP48, IL9, OGT, MYO6, RPL8, MFN1, PPP2R2B, SEC61B, CCR2, SEC16A, KPNA2, MKRN2, ZNF346, EIF1AY, CLU, MAPK3, PRRC2B, ITGAV, PTK2B, FOXM1, RPS4X, RECQL4, CEBPA, CBX2, RPL26L1, ITGB7, PNPLA8, PSMB6, ITLN1, RBM26, MAEL, KLHL20, NOLC1, ESR2, SP100, MORF4L2, KRT18, SLC2A5, MAX, ATF3, GPR31, FABP7, SETD2, EIF3B, HNRNPF, RBM17, CBX7, ACOX1, HSPA4, GRN, RPS6KA3, SMYD1, MRPL4, SND1, CUEDC2, PWP1, H6PD, PFKFB4, TMPRSS11B, MKNK1, RPA3, NUP188, TNPO1, MVD, THPO, PTTG1, IL17A, PDHX, OGG1, RPL37A, HLTF, LIMA1, PAK4, TOMM34, SLC2A3, NRP1, IRF7, ARPC1A, MRFAP1, TRPM7, PPP2R5B, LSM4, DIMT1, SUB1, NIFK, ANKRD22, COXFA4, IVNS1ABP, KLF4, PDP1, PPARGC1A, CHAF1A, H3C1, PYCR1, PLOD2, RBMXL1, FIS1, FN1, CD36, LMNB1, CSNK2B, EWSR1, DNAJA2, SENP7, RPS23, IL23A, NDUFA10, PPM1G, PGK1, DRG1, SEPTIN2, CCN2, SREBF1, GPI, BCL2A1, TSC1, RTCB, TIMM23, RUVBL2, TAB1, RNPS1, NUCLEOLIN, RPL22L1, CD274, FLG2, HSPD1, MAT2A, PPA2, ACTR3, H3-5, HSP90B1, PLK1, PDSS2, HNRNPD, YWHAQ, TGFBR1, RPIA, NNMT, ODR4, PDK3, GLS2, USP37, ENO2, CCDC124, ALB, TOE1, SKP2, EIF3K, EPHX2, ANXA5, HNRNPA2B1, DDX18, METTL3, CERK, LHX9, PDLIM7, AKT1, NOTCH2, CIP2A, MDM2, IL1B, ECSIT, TNFAIP8, HPRT1, XRN2, LTV1, PCK1, PCCA, BCL11A, TLR7, RNF130, CASQ2, NDRG2, SLC37A4, MDH2, ACSS2, TUBB6, HRNR, ARPC4, YBX1, UBA6, APOBEC3C, SLC25A6, CSE1L, SFXN1, GFPT1
